Paper: PMC4778315
Source: Rummagene, which extracts columns of genes from supplementary tables. Genes are given as human symbols even where the study used another organism, and not in the table's order.

Column: 12885_2016_Article_2223.nxml--Gene_Symbol
Caption: ReliefF-selected genes and the following diseases: cancer (25 out of 27) connective tissue disorder (1**3**)  Genes selected for the classification task of TAHN-TumorADC Vs. TAHN-TumorSCCST18CSTALPPCROTBDKRB1AKR1B10TP73EFCAB3RREB1HIST1H4GSTARACSBG2DQX1AQP10PLEKHA6GCSAMWFDC5KRT7DCST2CALML3ACAP3LRRC17TRIM29CXCR2HOXD9COL17A1LMO3
Genes (27): ACAP3, ACSBG2, AKR1B10, AQP10, BDKRB1, CALML3, COL17A1, CROT, CSTA, CXCR2, DCST2, DQX1, EFCAB3, GCSAM, H4C7, HOXD9, KRT7, LMO3, LPP, LRRC17, PLEKHA6, RREB1, ST18, STAR, TP73, TRIM29, WFDC5
